Paper: PMC10315682
Source: Rummagene, which extracts columns of genes from supplementary tables. Genes are given as human symbols even where the study used another organism, and not in the table's order.

Column: Table10.XLSX-FDR_0_05_and_logFC_1-Symbol
Caption: Click here for additional data file
Genes (504): ABCC5, ABCC6, ABCG8, ABHD8, ACBD5, ACE2, ACSM1, ACTG2, ADAM19, ADAMTS1, ADAMTS4, AFP, AGFG2, AJUBA, AKAP12, AKR1B10, ALDH1A3, AMACR, AMOT, ANGPTL4, ANKEF1, ANKRD29, ANKS4B, ANXA13, ANXA9, AP1S1, APOBEC3A, APOL3, APOLD1, ARID3C, ARID5B, ARL14, ASPM, ATF3, ATP2B4, AVPR1A, BACH2, BATF3, BAZ1A, BCAR3, BCL2A1, BCL3, BCL6, BIRC3, BRCA1, BTN3A1, C11orf52, C19orf25, C19orf44, C2CD4A, C2CD4B, C5AR1, CA12, CALCA, CASP4, CCDC121, CCDC167, CCDC9B, CCL14, CCL2, CCL20, CCL3, CCN1, CD274, CD3G, CDC42EP3, CDH15, CDH19, CDH23, CDHR2, CDKN1A, CEBPA, CEBPD, CENPQ, CEP15, CH25H, CHI3L1, CHRNB1, CHST9, CIART, CIMAP1C, CISH, CIT, CKAP2, CLCF1, CMTM2, CNN1, CNTNAP2, COL5A3, CREB5, CRISPLD2, CRYAA, CSF3, CSRNP1, CX3CR1, CXCL8, CXCL9, CXCR2, CYP7A1, DAND5, DBI, DBNDD1, DBP, DCDC2, DDO, DEFA1, DEFB118, DEPP1, DHODH, DHRS13, DMTN, DNMT3L, DUSP10, EDAR, EEF1A2, EFCAB11, EFHD1, EGR1, EGR3, EIF5, ELF3, ELFN1, ELL, EMP1, EPHA1, EPHA2, EPOP, ERICH5, ERN1, ETNK1, ETS2, EVA1C, FABP4, FADS1, FADS2, FAM107A, FAM124B, FAM13A, FAM168A, FAM47E, FANCL, FBXO2, FBXO27, FCAR, FCGBP, FGF14, FILIP1L, FJX1, FLNC, FMO1, FOS, FOSB, FOSL1, FOSL2, FOXC1, FOXO1, FPR1, FPR2, FRAT1, FREM2, FRMD6, FRMD7, FYTTD1, GADD45B, GADD45G, GAGE12C, GAGE12J, GAGE2B, GCK, GEM, GFPT2, GFRA3, GGT1, GIMAP2, GINS2, GJA1, GLT8D1, GNAO1, GOLM1, GPAM, GPER1, GPM6B, GPNMB, GPR3, GPRC5A, GRAMD4, GRAP, GRHL1, GRIA3, GSTCD, H2AC6, HAS2, HBEGF, HDC, HIVEP1, HLA-C, HMMR, HNF4A, HTR2B, ICA1, IER3, IER5L, IFI6, IFIT2, IFIT3, IGFBP1, IGFBP2, IL10, IL18RAP, IL1B, IL1RN, IL24, IL33R, IL4R, IL6, IP6K3, IRAK3, IRF1, IRS2, ISM1, ITLN2, ITPRIP, IVNS1ABP, JAKMIP2, JUN, JUNB, KANK4, KBTBD3, KCNE4, KCNK1, KDELR3, KDM8, KIAA0040, KIF22, KLF11, KLF4, KLF5, KLF6, KNL1, KRT222, LAMC2, LARP1B, LGALS4, LIF, LIN28A, LIPN, LONRF2, LPAR1, LRIG3, LRRC19, LRRC20, LRRC31, LRRN3, LYST, MAB21L4, MAFF, MAK, MAL2, MAMDC4, MANBAL, MAP3K14, MAP3K8, MAPK4, MARVELD3, MB, MBNL2, MCAM, MCEMP1, ME1, MIDEAS, MIDN, MIOX, MLF1, MLIP, MMP19, MMP25, MND1, MOB4, MOGAT2, MRAP, MT1A, MT1B, MTHFD2, MTMR4, MTUS1, MYADM, MYBPH, MYC, MYH11, MYORG, NAGS, NAMPT, NBL1, NCAPG2, NCOA7, NCR3LG1, NFE2, NFIL3, NFKB2, NFKBIZ, NINL, NMRK2, NOL3, NOL4, NR4A1, NR4A2, NR4A3, NR5A2, NRG1, OAS1, OAS2, ONECUT1, OPRPN, OR4F21, OR4F5, ORAI3, ORC6, OSGIN1, OSM, OXCT2, P2RY2, P4HA1, PADI4, PALMD, PAPPA, PAQR4, PAQR7, PCBP4, PCDH18, PDE11A, PDLIM3, PDP2, PEG10, PELI1, PFKFB3, PGAP4, PHLDA1, PIGR, PIM1, PIM3, PITPNM2, PKIB, PLAUR, PMP22, PMS2, PNPLA3, PNRC1, PPAN, PPP1R15A, PPRC1, PRKCZ, PROK2, PRPF40B, PRRX1, PRSS3, PTGER2, PTGS2, PTTG1, PTX3, PVR, RAB26, RAB27A, RAC1, RALGDS, RALGPS1, RASD1, RASL10A, RAX2, RBP5, RBPMS, RCAN1, RET, RFX2, RFX7, RGCC, RGS1, RGS16, RGS2, RMND1, RND1, RNF214, RNF43, ROM1, RPGR, RPL39L, RPRD1B, RRP12, RRS1, RTP3, RTP4, S100A12, S100A8, S100P, SAA1, SAMD3, SBK2, SBNO2, SDC4, SEMA4B, SERPINA1, SERPINB2, SERPINB9, SERPINE1, SERTAD1, SHD, SIK1, SIPA1L2, SIRT4, SKIDA1, SKP2, SLC11A1, SLC12A1, SLC16A13, SLC22A11, SLC22A4, SLC22A7, SLC25A34, SLC25A42, SLC29A1, SLC2A3, SLC35G1, SLC5A12, SLC7A1, SLC7A2, SLC7A6OS, SLCO1A2, SLITRK3, SNORC, SOCS1, SOCS2, SOCS3, SORCS1, SOWAHB, SOX17, SPATA18, SPC25, SPHK2, SPRY4, SPSB1, SPTLC3, STC1, STMN2, SYNE2, SYT7, TAGLN, TBX10, TBX15, TBX3, TCAP, TEAD4, TEDC1, TGFB3, TGM2, THAP2, THBD, THBS1, TIPARP, TIPE3, TLR3, TLR7, TMEM169, TMEM233, TMEM268, TMEM45B, TMEM63A, TMEM92, TMEM98, TMPRSS2, TNFAIP6, TNFRSF10D, TNFRSF12A, TNFRSF1A, TNFSF10, TNFSF14, TP53I3, TPGS2, TRHDE, TRIM14, TRIM15, TTC8, TUBB6, TYMS, UBD, UBE2T, UGT1A6, UNC119, UPP1, URB2, USP18, VCAN, VIL1, VNN2, WNT5A, XKR4, ZBTB21, ZC3H12A, ZFP36, ZMAT3, ZNF219, ZNF331, ZNF385B, ZNF878, ZSCAN26, ZWINT

Column: Table4.XLSX-Sheet1-node_name
Caption: Click here for additional data file
Genes (70): ABCC6, ABCG8, ACSM1, ADAMTS1, ANXA9, APOLD1, ASPM, ATF3, BCL2A1, CCL14, CEBPD, CIMAP1C, CNN1, CXCL9, CYP7A1, EEF1A2, EGR1, FADS1, FADS2, FOS, FOSB, FOSL1, FOXC1, GADD45B, GJA1, GNAO1, GPAM, HAS2, HBEGF, HDC, HNF4A, JUN, JUNB, KLF4, KLF5, KLF6, LAMC2, LGALS4, MAFF, MAP3K14, MB, MMP19, MOGAT2, MYC, MYH11, NAGS, NR4A1, ONECUT1, PNPLA3, PPP1R15A, RAX2, RGS1, RGS16, RGS2, SKP2, SLC22A7, SLCO1A2, SOCS2, SOCS3, SOX17, TAGLN, TBX15, TCAP, TEAD4, THBD, TUBB6, UBD, UBE2T, UGT1A6, UNC119

Column: DataSheet2.CSV--Label
Caption: Click here for additional data file
Genes (41): ARID3A, BRCA1, CEBPB, CREB1, E2F1, E2F6, EGR1, ELK4, EN1, ESR1, FOS, FOXA1, FOXC1, FOXD1, GADD45B, GATA2, HINFP, HNF4A, JUN, JUNB, KLF5, KLF6, MAX, MEF2A, NFIC, NFKB1, NR2F1, NR3C1, POU2F2, RELA, SP1, SREBF1, SREBF2, SRF, TEAD1, TFAP2A, TFAP2C, TP53, USF1, USF2, YY1

Column: Table12.XLSX-PPI_network_of_the_common_DEGs-node1
Caption: Click here for additional data file
Genes (51): ABCC6, ABCG8, ACSM1, ADAMTS1, ANXA9, APOLD1, ASPM, ATF3, BCL2A1, CCL14, CEBPD, CNN1, CXCL9, CYP7A1, EEF1A2, EGR1, FADS1, FADS2, FOS, FOSB, FOSL1, FOXC1, GADD45B, GJA1, GNAO1, GPAM, HAS2, HBEGF, HNF4A, JUN, JUNB, KLF4, KLF5, KLF6, LAMC2, LGALS4, MAP3K14, MB, MOGAT2, MYC, MYH11, NR4A1, ONECUT1, RAX2, RGS1, RGS16, SLC22A7, SLCO1A2, SOCS2, SOX17, UBD

Column: Table12.XLSX-PPI_network_of_the_common_DEGs-node2
Caption: Click here for additional data file
Genes (49): ATF3, CEBPD, CIMAP1C, CXCL9, CYP7A1, EGR1, FADS2, FOS, FOSB, FOSL1, GADD45B, GPAM, HAS2, HBEGF, HDC, HNF4A, JUN, JUNB, KLF4, KLF5, KLF6, LGALS4, MAFF, MMP19, MYC, MYH11, NAGS, NR4A1, ONECUT1, PNPLA3, PPP1R15A, RGS1, RGS16, RGS2, SKP2, SLC22A7, SLCO1A2, SOCS3, SOX17, TAGLN, TBX15, TCAP, TEAD4, THBD, TUBB6, UBD, UBE2T, UGT1A6, UNC119
